Gene lists read by software from the paper's tables and supplementary files (Rummagene). Names were converted to human gene symbols, whatever the organism studied; row order is not kept.

Genes (123): ACTR2, ACVR2A, ADAMTS10, AMOTL1, AP1S1, AP3M1, ARHGAP26, ARHGAP35, ARHGDIA, BAG4, BMP1, BTRC, CALM3, CAPZA2, CARM1, CCND2, CCNT2, CD164, CDC23, CDC25A, CDC27, CDK8, CLASP1, CLSPN, COL12A1, COL1A2, COL6A2, CRELD1, CRIM1, CRK, CRKL, CTDSP2, CTSF, DNAJB11, E2F3, E2F7, EIF3A, EIF4E, FBN1, FOXO1, FRS2, FSTL1, FURIN, GNAI3, GNAQ, HAPLN3, HBEGF, IARS1, IFI30, IRAK2, ITGA2, KIF3B, KLC2, KPNA1, KSR1, LATS2, M6PR, MAP2K1, MAP3K3, MAPK8, MEGF6, MFAP2, MFN2, MGAT4B, MMP2, MTMR3, MTMR4, NID1, NOTCH2, PAFAH1B1, PDGFB, PDK4, PELI2, PI4K2B, PIK3R1, PLXDC2, PLXNA2, POLR3F, PPP2R5C, PRKAR2A, PRKCD, PSME3, PTPRJ, RAD23B, RAF1, RAPGEF1, RICTOR, ROCK1, ROCK2, RPS6KA3, RSF1, RSPO3, RYBP, SEH1L, SERPINH1, SKI, SKIL, SLIT2, SMAD5, SMURF1, SMURF2, SOS2, SPARC, SPEN, SRP72, SRPRA, SRSF10, SRSF11, SUPT16H, SYNJ1, TAB3, TACC1, TAOK1, TEAD1, TIMM8B, TNRC6B, UNC5B, USP6NL, VEGFA, WBP11, YAP1, YWHAQ, ZNF436
Column: elife-48095-fig7-data1.xlsx-HUB1_miR-424-5p_summary-Unnamed_1
Caption: the databases (7 of them in all three databases, 16 in one or two) (**Figure 7—source data 1**)  Hub miRNA interactions supported by experimental evidence

Genes (134): ACTR1A, ADAM19, ADAMTS10, ADAMTS13, ADAMTS7, ADM, ADORA2A, ANGPTL2, AP1S1, AP2A1, AP3S1, ATP2A3, ATP6V0E1, B3GNT9, BACE1, BCL2L11, BMP1, BRF2, CACNB3, CALM3, CCN2, CCND2, CD276, CD34, CD47, CDK6, COL1A2, COL3A1, COL6A2, COX7A2L, CRELD1, CRISPLD1, CRTAP, CSF1, CSNK1G2, CTHRC1, CTSA, CTSF, CTSO, DCTN2, DNAJB11, DNAL4, EGLN2, EIF5B, ELMO1, ETS1, EXTL3, F3, FBN1, FBXO32, FUCA1, GAA, GAB1, GABBR1, GDF11, GGT7, HAPLN3, HBEGF, HSPA5, HSPG2, IDH2, IFI30, INTS6L, LAMP1, LAPTM4A, LHPP, LIPA, LTBP4, MAP3K1, MEGF6, MEGF8, MFAP2, MGAT4B, MMP11, MMP14, MMP2, NAGK, NAGPA, NID1, NINL, OAZ2, OAZ3, P3H3, P4HA2, PAOX, PDGFB, PDHB, PDIA5, PDK4, PGM1, PIK3IP1, PLA2G15, PLXDC2, PLXNB1, PPP1R13B, PPP2R1A, PSEN2, PSMA5, PSMB8, PSMB9, PTGIS, RAD9A, RBX1, RGS20, RPL14, RPL15, SDC3, SEMA4G, SEMA6A, SEMA7A, SERPINH1, SLC9A1, SMAD1, SORT1, SPARC, SSR3, SUMF1, TCF4, THBS3, TIMM17A, TIMM8B, TIMP2, TP53, UBE2J1, UCP2, VIP, VKORC1, VPS37D, WARS1, WFS1, XBP1, YIF1A, ZNF394, ZNF547
Column: elife-48095-fig9-data1.xlsx-Sheet1-Figure_9-source_data_1_Genes_constituting_the_UP-regulated_gene_module_and_the_enrichment_core_in_CRC
Caption: were present in the network analysis and that are upregulated in SPHV (upregulated module, **Figure 9—source data 1**)  Genes constituting the upregulated gene module and the enrichment core in CRC

Genes (58): ACTR1A, ADAM19, ADAMTS10, ADAMTS7, ADORA2A, ANGPTL2, AP2A1, B3GNT9, BACE1, BCL2L11, BMP1, CCN2, CD276, CD34, COL1A2, COL3A1, COL6A2, CRELD1, CRISPLD1, CSF1, CTHRC1, CTSF, CTSO, ELMO1, ETS1, EXTL3, FBN1, FBXO32, GAA, HAPLN3, HSPG2, IFI30, LTBP4, MEGF6, MEGF8, MFAP2, MMP11, MMP14, MMP2, NAGK, NID1, OAZ2, P3H3, PDGFB, PDK4, PIK3IP1, PLA2G15, PLXDC2, PTGIS, SDC3, SERPINH1, SPARC, TCF4, THBS3, TIMP2, UCP2, VIP, VKORC1
Column: elife-48095-fig9-data1.xlsx-Sheet1-Unnamed_1
Caption: were present in the network analysis and that are upregulated in SPHV (upregulated module, **Figure 9—source data 1**)  Genes constituting the upregulated gene module and the enrichment core in CRC

Paper: PMC7299339
